Paper: PMC193625
Source: Rummagene, which extracts columns of genes from supplementary tables. Genes are given as human symbols even where the study used another organism, and not in the table's order.

Column: gb-2003-4-7-223.nxml--Gene_name
Caption: with database links is available as an additional data file and on our website [**2**]  Chromosomal location of human PABP genesPABPC1PABPC3iPABPPABPC5Pseudogene 1Pseudogene 2Pseudogene 3Pseudogene 4 (formerly PABP4)PABPN1
Genes (5): PABPC1, PABPC3, PABPC4, PABPC5, PABPN1
